Paper: PMC2595143
Gene lists read by software from the paper's tables and supplementary files (Rummagene). Names were converted to human gene symbols, whatever the organism studied; row order is not kept.

Column: v1.xml-Table_5-Gene
Genes (7): IFNB1, IL12RB2, IL18R1, IL2RA, IL2RB, IL6, TNFRSF1A
